Paper: PMC11736080
Gene lists read by software from the paper's tables and supplementary files (Rummagene). Names were converted to human gene symbols, whatever the organism studied; row order is not kept.

Column: 41467_2025_56128_MOESM3_ESM.xlsx-de_genes_ROP55_ctrl_6hpi_new-gene
Genes (364): DYRK3, TWNK, CLIP1, RTL9, GALNT15, MCL1, ACAD10, CREB5, ANKRD42, PI3, CRY2, ZNF740, NDRG1, TSEN2, EIF2AK3, AFTPH, MPC2, KDM6B, PRMT1, MID1, USP13, SNTB1, NINJ1, MALSU1, LMO4, FHL3, BCOR, ZFY, ZBTB11, PWWP3A, ZBTB10, C11orf96, FGF2, FOXO3, RANBP6, CEBPB, HSPA14, KALRN, ADGRA3, GRB2, TOR3A, FOSB, GCC1, RTN4IP1, TK2, ZSWIM6, C2CD4A, GNAI1, COXFA4L3, TMEM171, PIM3, JUN, TARS1, SSX2IP, GJB2, WDR74, C5AR1, TSLP, NFATC2, ABCC2, CREM, SAMD3, TGIF1, SNX33, RFX2, TBL1X, STON2, SORD, ELL, ITPKB, NKX3-1, BCL2A1, RBBP6, LHFPL2, SLC19A2, GLMN, EGR3, FOXA1, PCGF5, MUC13, MAFG, MARCHF3, ZXDB, KLF9, RNF44, KNOP1, PPIL1, SEMA4D, N4BP2L1, FSCN1, GDNF, OSR1, ZNF143, METTL4, GLOD4, KIF1B, HAS1, SERPINE2, PIGV, EIF1, SPAG1, UQCRC2, RND1, GPAT3, AREG, OSER1, MEDAG, THAP2, SLC26A4, VPS26B, ZNF410, ZFAT, ZNFX1, FBXO32, CD7, MECR, CFAP69, RHOB, CSGALNACT1, METTL8, RWDD2B, GPR85, PIGA, ELF3, KLHL25, RASGRP3, ADAT2, PC, SDCBP, NFATC1, ZHX2, OSGEPL1, TIAM2, WNT1, FRAT2, SAT1, MLLT10, SLC8A3, LZTS1, ABL1, ARL4D, TRAF3IP2, LUZP1, SIX5, IL6, ARMC5, B3GNT2, LIF, PLEKHA3, CAPRIN2, NR2F2, TMEM132A, DUSP4, ZNF622, MMP9, SHOX, LOC400499, ZBTB17, LARP6, LONP2, SIRT1, RAB21, CTH, L3MBTL3, GPR37L1, CSF3, SNAPC1, RAD52, STMN3, CERK, UBALD2, ARHGEF2, SST, ZBTB21, HOXA13, BASP1, ZRANB1, EEIG1, SNW1, LYRM4, SIRT5, TGFBR3, DEPDC7, EREG, MCTP2, CDH6, TFPI2, CD101, TRERF1, IL1B, KCNG1, SAMD4A, PPP1R15A, ECHDC3, TBX5, CTNNBIP1, GCA, DNAH14, POLR3G, EGLN1, KLF4, RPUSD3, MTHFD2L, SLC49A4, IL23A, MEIS2, PLCG1, ACKR3, EFNA1, PRPSAP2, RBM15, SIK3, MEPCE, MASTL, RABGEF1, NFIL3, MAFF, MBOAT1, PLS1, MVK, UBAP1, TNFAIP3, TRIB2, YOD1, G0S2, POLH, RND3, ZNF169, LITAF, RNF114, TXNL4B, BPGM, ZNF609, ADM, CHMP4B, GALNT2, PSEN1, MTURN, PTPN1, IL1A, ME3, LATS2, URGCP-MRPS24, DDX20, KY, BDKRB1, ANAPC4, RCSD1, ZFP90, YTHDF2, FOXC1, OLR1, LYPD3, SKP2, IL1RN, IL6R, PPM1D, RHCG, BMP2, DERA, BTG1, RBM47, NAF1, ATF4, VEPH1, FOXJ3, FNDC3B, TXLNG, DHODH, IL11, WNT5A, RILPL2, AP1AR, GPAM, RARRES1, PLCD1, STX11, CEBPG, WNT7B, FAM156A, JMY, ATG4C, ICAM4, NFKBIE, CLP1, GCH1, ZNF74, LRATD1, JUND, TMEM217, MAP7, ZNF239, SMS, DSE, SLC22A23, KDM5B, ANKMY2, AXIN2, PLD1, TBC1D4, UROS, MAPKAPK3, UBE2H, ABHD17B, RMND5A, OTUD1, IST1, ZNF512, MAD2L1BP, EID2, ADAMTS9, FEM1A, MVB12B, AKNA, CKS2, KLHL12, RBM45, NFE2L2, AARS2, PRAG1, TRIM36, GTF2H2C_2, HMX3, ENDOD1, PTGES, METAP1D, TNFRSF18, USP12, RRAD, PTCD2, RTKN, BYSL, CDC42EP4, EIF1B, AGTR1, STAT4, EDNRB, CALCA, MKRN1, ULBP1, TSC22D1, SIN3A, NHS, NR4A3, ABTB2, MTX2, TRAM1L1, TLNRD1, NHLRC3, CDIN1, PXMP4, PNPLA8, LRRC49, ZNF589, CPEB4, ZFP69, BSDC1, HES1, OSMR, ZKSCAN3, TAPT1, WDR91, KLF15, BCL9

Column: 41467_2025_56128_MOESM4_ESM.xlsx-de_genes_ROP55_ctrl_24hpi_new-gene
Genes (109): KATNAL2, TLNRD1, MAPK10, SAMD9L, NMRAL1, PPL, GRWD1, DGLUCY, BCKDHB, APELA, PLCE1, PLEKHA6, WNT16, RGMA, ACSS1, GAS6, IRAG1, KLHDC7B, APOL2, SLC38A11, VWA5A, RASSF4, TWNK, POLR3E, PTPRE, MECOM, MUC13, B3GALT2, ROBO2, TMEM132E, SLC35G2, PTGIS, ITGA2, MMP10, GSN, ALDH6A1, ACSS3, MEDAG, AQP3, GSTO2, METTL13, GNG11, AVIL, FOCAD, LDB2, IL1RN, KIAA1614, POLR1B, PPP1R12B, TLR3, RXFP1, SMOX, KLHL18, PLCD1, C17orf107, NAALADL2, ARHGAP28, CDCP1, PLAU, DCLK1, TRIM22, RNF121, OSBPL1A, ADM2, PSME1, UPP1, CBLN3, TRANK1, S1PR1, RECK, GALNT16, IL24, RCAN1, RAB7B, PRSS12, RCAN2, GALNT5, CALCOCO1, IL11, PRMT2, SLC16A6, ADGRA2, ABCB4, DEPP1, C10orf105, XAF1, EEF1B2, SYNPO2, NDUFAB1, TMEM158, MOV10L1, MACROD2, SEMA3D, NXNL2, TACSTD2, GPR68, UBE2L6, MEST, MR1, UBIAD1, ANGPTL4, PSMD2, AOC2, CBLN2, CFI, WNT1, SLC2A12, GDNF, LIMS2
